Paper: PMC11818707
Gene lists read by software from the paper's tables and supplementary files (Rummagene). Names were converted to human gene symbols, whatever the organism studied; row order is not kept.

Column: ijms-26-01155.nxml-Table_2-Unnamed_1
Genes (24): C1QB, NHERF2, WARS1, ADAMTSL3, TBC1D25, CRTAC1, PON3, TATDN1, GPX3, HGFAC, C1QC, CALCRL, ZNF197, GOT1L1, PRR30, KRT82, LAMA5, CRP, TEX28, C1QA, RETREG2, MNDA, EXOSC4, KCTD12
